Paper: PMC11645862
Source: Rummagene, which extracts columns of genes from supplementary tables. Genes are given as human symbols even where the study used another organism, and not in the table's order.

Column: NIHMS2030424-supplement-8.pdf-1-Subunit
Genes (17): DDA1, DDB1, ELOF1, POLR2A, POLR2B, POLR2C, POLR2D, POLR2E, POLR2F, POLR2G, POLR2H, POLR2I, POLR2J, POLR2K, POLR2L, UVSSA, WHR1
